Gene lists read by software from the paper's tables and supplementary files (Rummagene). Names were converted to human gene symbols, whatever the organism studied; row order is not kept.

Genes (16): CTSS, FAM156A, TGOLN2, TUSC2, TOX4, CD1D, UBE2A, LAP3, TENT5A, FAR1, HVCN1, DEF8, SLX1A, PLCB2, SMAP2, GNB4
Column: pone.0056989.s006.doc-0-Unnamed_0
Caption: correlated with the concentration of meTIMP, 6-TGN or the meTIMP/6-TGN concentration ratio (Table 1, **Table S5**)  Spearman rank correlations (RT qPCR data vs. metabolite data)a of genes identified by microarray screening. (DOC)  Click here for additional data file

Genes (13): CTSS, SMAP2, LAP3, GNB4, FAM156A, TOX4, CD1D, FAR1, TUSC2, PLCB2, DEF8, HVCN1, UBE2A
Column: pone.0056989.s005.doc-0-Selection_basis_6-TGN
Caption: of HVCN1 and PLCB2 also correlated inversely with the meTIMP/6-TGN concentration ratio (Rs−0.69–−0.67; P≤0.0008) (**Table S4**)  Spearman rank correlations (microarray screening).a (DOC)  Click here for additional data file

Genes (45): TENT5A, CD1D, PGM2, SLX1A, TPMT, CTSS, GMPS, GSTP1, SMAP2, MRPL19, ABCC4, IMPDH1, GUSB, NT5M, PPAT, CANT1, RAC1, GMPR, PNP, XDH, HPRT1, ITPA, PLCB2, NT5C1B, UBE2A, TGOLN2, ALDH1A2, NME6, DEF8, HVCN1, NT5C2, RAC2, MGST2, DPP4, LAP3, IMPDH2, ABCC5, FAM156A, YWHAZ, TUSC2, GNB4, FAR1, ENTPD1, NT5E, TOX4
Column: pone.0056989.s004.doc-0-Gene_symbol
Caption: cDNA from six patients. The mRNA expression [CT (threshold cycle)] of each target gene (**Table S3**)  Annotations of probe sets and genes and corresponding TaqMan® assays. (DOC)  Click here for additional data file

Genes (28): NT5M, RAC1, IMPDH1, PGM2, ABCC5, DPP4, IMPDH2, ITPA, GMPS, ENTPD5, PNP, ABCC4, NT5C2, HPRT1, GMPR, MGST2, ALDH1A2, ENTPD1, NME1-NME2, CANT1, NME6, RAC2, GSTP1, SLC29A2, NT5E, TPMT, SLC29A1, PPAT
Column: pone.0056989.s007.doc-0-Unnamed_0
Caption: correlated with the concentration of meTIMP, 6-TGN and/or the meTIMP/6-TGN concentration ratio (Table 3, **Table S6**)  Spearman rank correlations (RT qPCR data vs. metabolite data)a of genes with a proven or potential relation to purines/thiopurines. (DOC)  Click here for additional data file

Paper: PMC3578787
